Paper: PMC11685643
Source: Rummagene, which extracts columns of genes from supplementary tables. Genes are given as human symbols even where the study used another organism, and not in the table's order.

Column: 41598_2024_79124_MOESM2_ESM.docx-0-Supplementary_Table_2_JASPAR_2020_core_transcription_factor_binding_sites_found_within_the_short_human_GFAP_promoter
Genes (99): BACH1, BACH2, BATF, BATF3, BNC2, CTCF, CTCFL, E2F1, E2F4, E2F6, E2F8, EBF1, EBF3, EGR1, ESRRA, FOS, FOSL1, FOSL2, HIC2, HINFP, INSM1, JDP2, JUNB, JUND, KLF1, KLF10, KLF11, KLF14, KLF16, KLF2, KLF4, KLF5, KLF6, KLF7, KLF9, MAFK, NFE2, NFIA, NFIB, NFIC, NFIX, NFKB1, NR5A1, NR6A1, PATZ1, PLAG1, PRDM9, RBPJ, RFX5, RFX6, RREB1, SOX12, SOX14, SP1, SP3, SP4, SP5, SP8, SP9, SPDEF, SREBF1, STAT1, STAT3, TFAP2A, TFAP2B, TFAP2C, TFAP2E, TFDP1, THAP1, TP53, TP73, VEZF1, ZFP14, ZFX, ZIC1, ZIC4, ZIC5, ZKSCAN3, ZKSCAN5, ZNF148, ZNF257, ZNF263, ZNF274, ZNF281, ZNF331, ZNF343, ZNF416, ZNF417, ZNF418, ZNF449, ZNF454, ZNF460, ZNF530, ZNF549, ZNF574, ZNF610, ZNF701, ZNF740, ZNF93
